Source: Rummagene, which extracts columns of genes from supplementary tables. Genes are given as human symbols even where the study used another organism, and not in the table's order.

Genes (23): NGF TRPV4 TRPC3 TRPM2 TBP TRPC1 ADAMTS4 TRPA1 MMP1 TRPM7 TRPV6 TIMP2 COL2A1 TIMP1 ADAMTS5 TRPC6 GAPDH IL6 PTGS2 TRPV1 MMP3 COL1A1 TRPV2
Column: ijms-20-01767.nxml--Target_Gene
Caption: (10 ng/well) was mixed with TaqMan Fast Universal PCR Master Mix and TaqMan primers (**Table 6**)  Target genes and assay identification (ID) numbers of corresponding TaqMan primers (TaqMan Gene Expression Assays; Thermo Fisher Scientific). TRP = transient receptor potential; MMP = matrix metalloproteinase; TIMP = tissue inhibitor of matrix metalloproteinase; ADAMTS = a disintegrin and metalloproteinase with thrombospondin motifs; COX-2 = cyclooxygenase-2; NGF = nerve growth factor. IL-6 = interleukin 6; IL-8 = interleukin 8; HKG = housekeeping geneTBPGAPDHTRPA1TRPC1TRPC3TRPC6TRPV1TRPV2TRPV4TRPV6TRPM2TRPM7IL-6IL-8MMP1MMP3ADAMTS4ADAMTS5TIMP1TIMP2COX-2NGFCOL2A1COL1A1Aggrecan

Paper: PMC6480240
